Source: Rummagene, which extracts columns of genes from supplementary tables. Genes are given as human symbols even where the study used another organism, and not in the table's order.

Genes (14): TNIP1, IL12A, NAB1, TNFAIP3, TYK2, HLA-DQB1, BLK, XKR6, HLA-DQA1, CXCR5, STAT4, SYNGR1, CD247, HLA-DRA
Column: keae693_supplementary_data.docx-0-Gene

Paper: PMC12212914
